Paper: PMC4063979
Source: Rummagene, which extracts columns of genes from supplementary tables. Genes are given as human symbols even where the study used another organism, and not in the table's order.

Column: thnov04p0808.nxml--Host_protein
Caption: Table **3**  List of host target candidates for rubella virus identified from NAPPA arraysQueryZnT8CCT8L2LRRC58GPR62MEIS2ZSCAN5ABANK1GPR1ANXA11FAM84ARAB25RHOJSMARCC1BMPR1ASTAM2RNPEPMGAT1TCEB3GNAZTMEM106BLCE2BGPR27ASPSCR1PQLC3PPP2R5DHIST1H2ADRSF1C1QBPNFKB1SYT6BET1DULLARDDUSP26PLEKPLXNC1CHCHD2SLC1A5SLC16A7ATF3RHESCKMAPOA1TMEM140PPIL5B3GNT1POP4SDCCAG3SSX4BKIAA1310IFNA13CELA2BARL8ASNIP1EIF4A1SULF2MRPL54
Genes (53): CTDNEP1, CKM, LRR1, MEIS2, SYT6, BANK1, MRPL54, SLC66A3, RHOJ, RAB25, SSX4B, DUSP26, APOA1, EIF4A1, SLC16A7, ELOA, POP4, ENTR1, PLXNC1, TMEM106B, PLEK, SMARCC1, NFKB1, SNIP1, GPR62, CCT8L2, MGAT1, ARL8A, SLC1A5, BET1, LCE2B, LRRC58, TMEM140, PPP2R5D, ASPSCR1, STAM2, IFNA13, GNAZ, H2AC7, C1QBP, ANXA11, CELA2B, ZSCAN5A, SULF2, ATF3, GPR27, KANSL3, CMKLR2, CHCHD2, LRATD1, BMPR1A, RNPEP, RSF1
